Paper: PMC7925686
Gene lists read by software from the paper's tables and supplementary files (Rummagene). Names were converted to human gene symbols, whatever the organism studied; row order is not kept.

Column: 41398_2021_Article_1272.nxml--Gene
Caption: the summary statistics from stage 1 of the International Genomics of Alzheimer’s Project (IGAP; **2**)  Summary statistics of regions identified in the trans-ethnic meta-analysisSNPCaseMTSS1LCLEC3BEFL1FAM155ANTMOR2B2C1STSPAN14
Genes (8): MTSS2, CLEC3B, NALF1, C1S, EFL1, NTM, TSPAN14, OR2B2
